Gene lists read by software from the paper's tables and supplementary files (Rummagene). Names were converted to human gene symbols, whatever the organism studied; row order is not kept.

Genes (20): ENPP3, VTCN1, MSLN, ERBB2, CD274, CDH17, KLK2, TMEFF2, PIWIL1, STEAP1, GPC3, CLDN6, FOLH1, MUC16, DLL3, PRAME, CD276, NCR3LG1, EGFR, ROR1
Column: fimmu-16-1665838.nxml-Table_1-TCE

Genes (5): GPRC5D, TNFRSF17, PMEL, DLL3, CD19
Column: DataSheet1.docx-0-Tumor_antigen

Paper: PMC12536262
